Source: Rummagene, which extracts columns of genes from supplementary tables. Genes are given as human symbols even where the study used another organism, and not in the table's order.

Genes (20): SULT1A1, UGT2B4, CYP2E1, CYP1B1, CYP24A1, CYP2D6, CYP2J2, CYP2A6, CYP3A4, CYP2C19, UGT2B7, UGT2B15, CYP2C8, CYP1A2, CYP7A1, CYP2B6, UGT2B10, CYP1A1, UGT2A1, CYP2C9
Column: dmd.122.001066.nxml--Enzyme
Caption: Since this discovery, many associations have been identified between miRNAs and DME expression (see **Table 1**)  Drug-metabolizing enzymes and transporters regulated by miRNAsP450 enzymesCYP1A1CYP1A2CYP1B1CYP2A3CYP2A6CYP2B6CYP2C8CYP2C9CYP2C19CYP2D6CYP2E1CYP2J2CYP3ACYP7A1CYP24A1Cytochrome b5UGT enzymesUGT1AUGT2A1UGT2B4UGT2B7UGT2B10UGT2B15SULT enzymesSULT1A1

Paper: PMC10506699
